Gene lists read by software from the paper's tables and supplementary files (Rummagene). Names were converted to human gene symbols, whatever the organism studied; row order is not kept.

Genes (24): GCLC, FOXM1, DUOX1, DUSP1, SRXN1, HMOX1, UCP2, RNF7, GSR, SOD3, TXN, PTGS2, FTH1, PRNP, GCLM, PRDX5, SCARA3, NCF2, GSTP1, GPX3, NQO1, SELENOS, TXNRD1, NUDT1
Column: oncotarget-05-1526-s001.pdf-1-DHCR24
Caption: expression levels of cytoprotective genes, including heme oxygenase-1 (Hmox1), and peroxiredoxin 2 (Prdx2) (Supplemental **Table 1**)

Paper: PMC4039229
